Paper: PMC5043525 (part 3 of 4)
Gene lists read by software from the paper's tables and supplementary files (Rummagene). Names were converted to human gene symbols, whatever the organism studied; row order is not kept.

Column: 13059_2016_1062_MOESM7_ESM.xlsx-NG2_Glia-Gene
Genes (467): AASS, ABCA1, ABCG2, ABHD4, ACAA2, ACKR3, ACSBG1, ADAMTS19, ADGRF5, ADGRG1, ADHFE1, ADI1, AGRN, AIF1L, ALCAM, ALDH2, ALDH6A1, ALDH9A1, AMOT, AMZ1, ANGPTL4, ANKRD65, ANOS1, APBB2, APLN, APOC2, APOD, APOE, AQP4, AQP5, ARHGAP42, ARHGDIA, ARSF, ASCL1, ASRGL1, ATE1, ATP13A4, ATP1A2, ATP1B2, ATP2C2, ATP6V0A4, B3GNT7, BACE2, BAMBI, BBOX1, BCAN, BCAS1, BCHE, BDH2, BGN, BLM, BMP7, BRINP3, C10orf90, C1QL1, C1QL2, C1orf122, C1orf198, C1orf54, C2CD4B, C2CD4C, C2orf72, C3orf70, C5orf58, CAPG, CASKIN2, CAT, CCDC50, CCDC88A, CCDC90B, CCND1, CD302, CD38, CD4, CD81, CD82, CFD, CGNL1, CHST14, CKMT2, CLDN1, CLDN10, CLIC4, CNDP2, CNN3, COL11A1, COL20A1, COL9A1, COL9A2, COL9A3, COX16, CPEB2, CPT1A, CRYBB2, CSPG4, CSPG5, CST3, CT45A1, CTSO, CXCL12, CXCL14, CXCL3, CYBRD1, DACT3, DBI, DDAH2, DDR1, DDX3Y, DENND2A, DIO2, DIPK1C, DISC1, DLC1, DLL3, DMRTC2, DOCK1, DPYSL5, EDNRB, EFHD1, EGFR, EGLN3, EIF1AY, ELOVL2, EMP2, ENAH, EPAS1, EPB41L2, EPCIP, EPHB2, EPN2, ERBIN, ERMN, ETNPPL, EYA2, F3, FAM181B, FAM184B, FAM89A, FARP1, FAXDC2, FBLN2, FERMT1, FERMT2, FGF2, FIBIN, FOXQ1, FTH1, FTHL17, FTL, FYCO1, FZD9, GAB1, GAB2, GAL3ST1, GALNT10, GAS2, GATM, GCLC, GGTA1, GHR, GJB6, GLI3, GLUD1, GLUD2, GLUL, GNA12, GPAM, GPC2, GPR137B, GPR17, GPR37L1, GPSM2, GRAMD1C, GRAMD2B, GRM3, GRM5, GSN, GTF3C6, GYG2, HADHB, HBB, HBD, HCFC2, HEPACAM, HEPH, HERC5, HES1, HES5, HIGD1B, HIP1, HIP1R, HSDL2, HSFY1, HTRA1, IDH1, IDH2, IFITM2, IGSF11, IL17RB, IL1RAP, IMPACT, INAVA, INF2, INHBB, IRAG1, ITGA5, ITGA6, ITGB8, ITM2C, ITPKB, ITPR2, ITPRIPL2, JAM2, KANK1, KAT2B, KCNJ10, KCNJ2, KCTD4, KDM5D, KLF4, KLRC1, KLRC2, KLRC3, KLRC4, KRTAP10-10, KRTAP19-8, LAMA1, LAMA4, LCNL1, LEPROT, LHFPL3, LIFR, LIMD1, LIX1, LPAR1, LRP10, LRP4, LUZP2, LYRM9, MAGT1, MAN2A1, MAOA, MAP4K4, MAPKAPK3, MAPRE1, MAPRE2, MARCHF1, MARCKSL1, MBNL3, MBOAT2, MBP, MMD2, MMP28, MOBP, MOCS1, MRO, MT1A, MT1B, MT1E, MT1G, MT1H, MT1M, MT2A, MTMR10, MTSS2, MVB12B, MYBPC1, MYLK, MYO10, MYO6, NACC2, NAV1, NCAN, NDRG1, NDST1, NDUFAF8, NEU4, NIPA1, NKAIN3, NKAIN4, NKX2-2, NLGN3, NLGN4X, NLGN4Y, NOL6, NOSTRIN, NOTCH2, NPC2, NR0B1, NT5E, NTSR2, NUTF2, OLFM2, OLIG1, OLIG2, OMG, OPHN1, OR5L2, PADI2, PALLD, PAQR8, PARD3B, PBXIP1, PCDH10, PCDH15, PCDHGC3, PCOLCE2, PDE4B, PDK4, PDLIM5, PDZD2, PEX2, PHF12, PHGDH, PHLDA1, PID1, PIR, PKP4, PLAAT1, PLAC9, PLCB2, PLCD1, PLEKHB1, PLEKHH2, PLPP3, PLPPR1, PLSCR4, PMP2, PMP22, PON2, POU3F2, PPARA, PPIC, PPIF, PPP1R3C, PPP1R3G, PPP2R3B, PPP2R5A, PRDM16, PREX1, PREX2, PRKD3, PRRG1, PRTFDC1, PSAT1, PTGDS, PTN, PTPRZ1, QKI, QPRT, RAB31, RAB5A, RAB8B, RAI14, RANBP17, RANBP3L, RAPGEF3, RARRES2, RASSF2, RBMS3, REST, RFTN2, RGS5, RHBDF1, RHBDL2, RHOC, RHOU, RIN2, RLBP1, RNF141, ROBO1, RPS4Y1, RPS4Y2, RTKN, S100A1, S100A13, S100A16, SAPCD2, SASH1, SAT1, SCD5, SCRG1, SDC3, SEMA5A, SEPTIN10, SERINC5, SERPINE2, SGK2, SGK3, SH3BP2, SH3GLB1, SH3KBP1, SHB, SHC4, SHROOM4, SIPA1, SIRT2, SLC13A5, SLC19A3, SLC1A2, SLC22A23, SLC25A33, SLC30A10, SLC38A3, SLC40A1, SLC44A2, SLC48A1, SLC7A10, SLCO1A2, SLITRK2, SMOC1, SNTA1, SNX22, SOWAHC, SOX10, SOX11, SOX2, SOX21, SOX3, SOX6, SOX8, SPACDR, SPATA6, SPRED1, SQOR, SSTR1, STK32B, STOM, STON2, SUCLG2, SULF2, TCF12, TEK, THBS4, TIMP2, TMBIM1, TMEM100, TMEM150C, TMEM176B, TMEM196, TMSB4Y, TNFAIP6, TNFRSF21, TNFSF13, TNR, TOP1MT, TOX3, TP53BP2, TRIP6, TSC22D4, TSPAN6, TSPO, TST, TTF2, TTPA, TTYH1, USP9Y, UTY, VAMP3, VASN, VSIR, VWA1, WSCD1, YES1, ZCCHC24, ZFY, ZSWIM6

Column: 13059_2016_1062_MOESM7_ESM.xlsx-NK_Cells-Gene
Genes (469): ABTB1, ACTR3, ADAM19, ADAM8, ADAMTS10, ADCY7, ADGRE1, ADGRE3, ADGRG3, ADGRG5, AIF1, ALOX12, ANGPT4, ANKRD44, ANKRD55, AOAH, APBB1IP, APMAP, APOBEC3A, APOBEC3G, APOBR, APOL5, ARHGAP15, ARHGAP25, ARHGEF1, ARID3A, ARID3B, ARPC2, ATF6, ATM, ATP11B, ATXN7L1, AURKC, BCL11B, BIN2, BLK, BTN3A1, C11orf21, C1orf159, CARD8, CASP1, CASP5, CASP8, CASR, CASS4, CCDC69, CCDC88B, CCL1, CCL4, CCL5, CCR2, CCR3, CCR5, CCR7, CCZ1, CD160, CD19, CD2, CD22, CD226, CD244, CD247, CD28, CD300A, CD300C, CD37, CD3D, CD3E, CD3G, CD40LG, CD55, CD6, CD7, CD72, CD79A, CD79B, CD86, CD8B, CD96, CDX4, CEACAM21, CEACAM3, CEACAM4, CELA3A, CELA3B, CEP78, CFP, CHST12, CIITA, CLEC1B, CLEC2D, CMKLR1, CNN2, CNR2, CNTFR, CORO1A, COTL1, CPPED1, CR2, CRTAM, CSHL1, CSK, CST7, CTLA4, CTSW, CX3CR1, CXCR1, CXCR2, CXCR3, CXCR5, CYBC1, CYTH1, CYTH4, DCP2, DHX34, DNAJB13, DOCK2, DOK2, DPEP2, DUSP2, DYSF, E2F2, EMILIN2, ENTPD1, EOMES, EPB41, ERICH1, ERN1, ETS1, EVL, EXOC3L1, EZH1, F2R, FASLG, FCAR, FCER1G, FCER2, FCGR3B, FCMR, FCN1, FCRL3, FCRLA, FES, FFAR2, FGF22, FGFBP2, FGR, FLI1, FLOT2, FMNL1, FPR1, FPR2, FYB1, FYN, GALR3, GARIN3, GATAD2A, GIMAP1, GIMAP4, GLIPR1, GLT1D1, GMIP, GNG2, GNLY, GP1BA, GPATCH8, GPR132, GPR156, GPR171, GPR18, GPR65, GPSM3, GRAP2, GRK6, GTPBP1, GZMA, GZMB, GZMH, GZMK, GZMM, H2BC13, HAPSTR1, HCK, HCLS1, HK3, HLA-DMB, HLA-DOB, HOPX, HRH2, HTR1B, ICOS, IFNG, IGK, IKZF1, IL10RA, IL10RB, IL12RB1, IL12RB2, IL16, IL18R1, IL18RAP, IL21R, IL26, IL2RB, IL2RG, ILK, INPP4A, INPP5D, IPCEF1, IRF2, IRF4, IRF5, IRF8, ITCH, ITGA2B, ITGAL, ITGAX, ITGB2, ITGB3, ITGB7, ITK, JAK3, JAZF1, KCNAB2, KCNK9, KIF21B, KIR2DL1, KIR2DL2, KIR2DL3, KIR2DL4, KIR2DL5A, KIR2DS1, KIR2DS3, KIR2DS5, KIR3DL1, KIR3DL2, KIR3DL3, KLHDC4, KLRB1, KLRC1, KLRC2, KLRC3, KLRC4, KLRD1, KLRF1, KLRG1, KLRK1, KRT38, LAG3, LAIR2, LAT2, LBR, LCK, LFNG, LGALS13, LILRA1, LILRA2, LILRA3, LILRA5, LILRA6, LILRB2, LILRB3, LIMD2, LMBR1L, LRRC25, LRRC3, LRRC8C, LSP1, LTB, LYPLA2, LYST, MAP3K3, MAP3K7CL, MAP4K1, MCTP2, MED31, MED4, MEPE, MFNG, MGAT1, MLN, MOSPD2, MPIG6B, MRTFA, MS4A1, MTMR3, MYO1F, NCF4, NCKAP1L, NCR3, NDOR1, NEDD9, NEU3, NFKB2, NKG7, NLRC4, NLRP1, NLRP12, NMRK1, NMUR1, NOD2, NOTCH2, NUP210, OPN4, OR51I2, PADI2, PAPOLG, PATL2, PAX5, PCED1B, PDE7A, PF4, PGLYRP1, PHOSPHO1, PIK3CD, PIK3CG, PIK3R5, PILRA, PIP4K2A, PITPNC1, PLAC8, PLCB2, PLCG2, PLCL2, PLIN5, POU2AF1, POU2F2, PPBP, PPP1R18, PPP3CC, PRDM1, PRDM14, PRF1, PRKCH, PRMT2, PROK2, PRR13, PRR5, PSD4, PSG1, PSG11, PSTPIP1, PTGDR, PTPN18, PTPN22, PTPN4, PTPN7, PTPRC, PTPRCAP, PTPRJ, PVRIG, PXN, PYHIN1, RAB27A, RAC2, RASA3, RASAL3, RASGRP2, RASGRP4, RBL2, RBM48, RBMS1, RFFL, RGS14, RGS18, RGS3, RHO, RIN3, RIPOR2, RNASEL, RUNX2, S100A12, S1PR4, S1PR5, SAMD3, SCML4, SELPLG, SEMA4D, SEPTIN1, SEPTIN12, SERPINB9, SH2D1A, SH2D1B, SH2D2A, SH3BGRL3, SH3BP2, SIGLEC5, SIGLEC7, SIGLEC9, SIPA1, SIRPB1, SIRPB2, SIRPG, SIRT6, SLA, SLAMF7, SLC11A1, SLC25A20, SLC25A53, SLC34A3, SLC4A1, SLCO4C1, SMAP2, SNAP23, SP100, SP140, SPIB, SPIC, SRPK3, SSH1, ST8SIA4, STAT4, STAT5B, STK10, STK4, STX11, SULT1B1, SYK, SYNE1, SYNRG, SYTL3, TANK, TBX21, TCP11L2, TGFB1, TIGIT, TLN1, TLR8, TMEM174, TMEM229B, TNFRSF10C, TNFRSF8, TNFRSF9, TNFSF14, TPST2, TRA, TRAF1, TRAF3IP3, TRANK1, TREML1, TREML2, TRIM58, TRPM6, TRPV5, TSPAN2, TSSK1B, TTC38, TUBB1, TXK, TYROBP, UBASH3A, VASP, VNN2, VPREB3, WAS, WDR1, WDR93, WFIKKN1, WIPF1, XCL1, XPO6, YME1L1, ZAP70, ZBP1, ZBTB25, ZDHHC18, ZNF101, ZNF276, ZNF831

Column: 13059_2016_1062_MOESM7_ESM.xlsx-Noradrenergic_Neurons-Gene
Genes (473): ABAT, ABCB11, ABHD4, ABRAXAS2, ACOT12, ADRA2A, ADRA2C, AGBL1, AGBL4, AGL, AK4, ALK, ALS2CL, AMIGO2, ANGPT1, ANKS4B, ANO6, ANOS1, ANXA2, AP1S2, APOL6, ARHGAP24, ARHGAP36, ARHGAP8, ARHGEF28, ARPC5, ASCL1, ASGR2, ASS1, ATP1A1, ATP1A4, ATP1B1, ATP2B4, ATP7A, BBX, BEND4, BHLHE22, BIRC3, BLTP3A, BLVRB, BMPR2, BNIP5, BTG4, C11orf87, C14orf132, C15orf62, C1QL4, C1S, C22orf42, C5orf58, C6orf141, CACNG3, CACUL1, CAMKV, CARTPT, CAST, CCDC171, CCDC198, CCDC32, CCNA1, CDH18, CDH22, CDIN1, CDK5RAP2, CEACAM16, CENPE, CFAP119, CFAP20DC, CHGB, CHODL, CHP2, CHRFAM7A, CHRNA3, CHRNA7, CHST15, CIMAP1C, CITED1, CLMP, CLPB, CLTB, COXFA4L2, CRACDL, CRH, CRYBB1, CST1, CYB561, CYP26A1, CYP26B1, DAAM1, DACT1, DAO, DAP3, DAPK1, DBH, DBT, DCBLD2, DDC, DDX10, DERL1, DLG3, DLK1, DNAJA4, DNAJC22, DOCK11, DOK4, DOK5, DPYS, DZIP3, EBF2, EBF3, EDDM3B, EDN3, ELAVL4, ENC1, ENTREP1, EPS8, ERI3, ERICH1, ERICH3, ERICH5, F13A1, FAM117B, FAM133A, FAM162B, FAM171B, FAS, FBXO33, FGF13, FGFR1, FIBCD1, FKBP5, FLRT2, FLRT3, FLVCR1, FNDC3B, FOXA2, FSCB, FZD2, GABRE, GABRG2, GABRQ, GALNT13, GALR2, GARIN1B, GCFC2, GCG, GCH1, GCNT2, GDA, GDPD2, GLRA1, GLRA2, GLT8D2, GMFB, GNAS, GPR139, GPR152, GPR68, GPX5, GRPR, GSG1L, GSR, H2BW2, H4C9, HACD3, HCRTR1, HEPHL1, HEY1, HGD, HIBCH, HIF1A, HOXC13, HPCAL4, HSFY1, HTR2A, HTRA1, IFI27, IFI27L2, IGSF1, IGSF3, IKBIP, IL11, IL21R, INPP4A, INSM2, IRS4, IRX4, ITGA4, ITIH1, ITPRID1, KCNA4, KCNC4, KCNG3, KCNIP3, KCNIP4, KCNJ3, KCNK10, KCNS2, KCTD8, KIF4A, KLHDC8B, KRABD4, KRT18, KRT24, KRTAP20-1, L1TD1, LAMB1, LDAF1, LGR5, LHX2, LHX9, LIMD2, LNP1, LNX1, LOC728392, LPCAT2, LRFN5, LRP2, LRRC3C, LUM, LZTS1, MAB21L1, MAFG, MAGEL2, MAMLD1, MAOA, MAP1LC3B, MARCHF3, MB21D2, MCTP1, MEIS2, MET, MGAT4A, MOB1B, MPPE1, MREG, MSN, MT1B, MT1E, MT1G, MT1H, MT1M, MT1X, MT2A, MTA3, MTAP, MTR, MYO16, MYO7A, NALF2, NAMPT, NANOS1, NCKAP5, NCS1, NDST3, NECAB2, NEDD9, NEGR1, NEIL2, NEUROD1, NEUROD2, NEUROD6, NFE2, NHLH2, NIT2, NOS1, NPC2, NPS, NR2F6, NR4A3, NRN1, NSDHL, NT5DC2, NUDT4B, NWD2, NXPE2, NXPH4, OCRL, ONECUT1, ONECUT2, ONECUT3, OR2T33, OR2T8, OR4C45, OR56B1, OR6C65, OR6C74, OR6C76, OTP, P2RY1, P4HA1, P4HA2, PAH, PALS1, PAM, PANK1, PAQR8, PARM1, PAX2, PAX3, PAX5, PBX3, PCDH19, PCDH8, PCDH9, PDE5A, PDGFD, PDIA5, PDZRN3, PDZRN4, PECR, PELI2, PENK, PGAM2, PHF11, PHF8, PHKA1, PHLDA1, PHOX2A, PHOX2B, PIGP, PKIA, PLCL1, PLCXD3, PLOD1, PMFBP1, POLE4, POLR3D, POM121C, PON3, POU2F2, PPAT, PPM1K, PPP1R12A, PPP1R2B, PPP1R36, PPP4R4, PRAG1, PRL, PRLH, PRLHR, PTBP3, PTGES3, PTGFR, PTPRJ, PTPRK, PTPRR, QPRT, RAB15, RAB22A, RAB30, RAB3B, RAB9B, RADX, RALYL, RAMP3, RASGRF2, RBFOX3, RBMS1, RCAN1, RD3, RFK, RGMB, RGS7, RGS9, RHBDL3, RND3, RNF150, RNF220, ROBO1, RPAP3, RPS6KA2, RTL9, SALL3, SAMD5, SCEL, SCML1, SCN9A, SCUBE1, SEMA5B, SERPINA5, SERTAD4, SERTM1, SEZ6, SFTPC, SGO2, SH3BGRL2, SH3RF1, SIDT1, SIX2, SKOR1, SLC17A6, SLC18A2, SLC30A3, SLC31A1, SLC39A11, SLC50A1, SLC5A7, SLC7A14, SLC7A3, SLC7A4, SLC9A7, SLC9A9, SMAD9, SOD1, SOD3, SORCS1, SORL1, SPATS2, SPATS2L, SPHKAP, SPOCK1, SPX, SSTR2, SSTR5, STAMBPL1, STEAP2, STON1, STX17, STX6, SUGT1, SUSD2, SYAP1, SYDE2, TACR1, TACR3, TAF4B, TDRKH, TEC, TEX15, TEX26, TFAP2A, TFAP2B, TFRC, TH, THBD, THRSP, THSD7B, TMC3, TMEM108, TMEM17, TMEM178A, TMEM255A, TMEM65, TMEM97, TMIE, TMSB15B, TMTC4, TNNC2, TRIM55, TRIM62, TRIM71, TSPAN9, TSTD1, TXK, USP31, VANGL1, VAT1, VEGFB, VSTM1, VSX2, VWA5B1, WDR49, WDR75, WDR87, WEE1, WNT11, WNT4, ZBP1, ZFP69B, ZMYND12, ZNF608, ZNF704

Column: 13059_2016_1062_MOESM7_ESM.xlsx-Oligodendrocytes-Gene
Genes (473): A3GALT2, AAMDC, AASS, ABCA2, ABCA8, ABHD17B, ABTB2, ACER3, ACSL1, ADA, ADAMTS14, ADAMTS4, ADIPOR2, AFMID, AGA, AGPAT4, AIF1L, AMER2, AMOTL2, AMPD3, ANGPTL2, ANKRD13A, ANKRD40, ANLN, ANO4, APBB2, APLP1, APOD, ARHGAP23, ARHGEF10, ARHGEF37, ARRDC2, ASPA, ATG4C, ATP10B, ATP11A, AZGP1, BACE1, BACE2, BBX, BCAS1, BEST1, BLID, BOK, BTBD16, C10orf90, C12orf76, C18orf54, C1orf198, C21orf91, CA14, CA2, CADM4, CAPN13, CAPN3, CARNS1, CAVIN1, CBR1, CCNE2, CCP110, CD22, CD82, CD9, CDC42EP1, CDC42EP2, CDH1, CDH19, CDK18, CDK6, CDKN1C, CERCAM, CERS2, CFL2, CHADL, CHRAC1, CHST3, CHST6, CLCA4, CLDN11, CLDND1, CLIC4, CLMN, CMTM5, CNDP1, CNKSR3, CNP, CNTN2, CNTNAP4, COL4A5, COL9A2, COL9A3, CPM, CPOX, CPPED1, CREB5, CRYAB, CSRP1, CTNNA1, CTNNA3, CTSV, CTTNBP2, CUEDC1, CYB5R2, CYP27A1, DAAM2, DAPK2, DBNDD2, DDR1, DENND5A, DEPDC7, DEPTOR, DIP2B, DLC1, DMBT1, DMRT2, DMRTC2, DNM2, DOCK1, DOCK10, DOCK5, DYNC1I2, DYNC1LI2, DYSF, EDIL3, EFHD1, EFNA1, EFS, EGLN3, ELOVL1, ELOVL7, ENDOD1, ENOSF1, ENPP2, ENPP4, ENPP6, ERBB3, ERBIN, ERLN, ERMN, EVI2A, EVI2B, FA2H, FAM107B, FAM124A, FAM222A, FAXDC2, FBXO32, FBXO7, FEZ1, FGF1, FGFR2, FMNL2, FNBP1, FNTB, FOLH1, FRMD4B, FRMD5, FRYL, FXYD4, GAB1, GAB2, GAL3ST1, GALNT15, GALNT6, GCA, GJB1, GJC2, GLDN, GLIPR2, GLTP, GM2A, GOLGA7, GPIHBP1, GPR37, GPR62, GPRC5B, GPSM2, GSN, HAPLN2, HEPACAM, HHATL, HHIP, HIP1, HIP1R, HMSD, HOXD1, HPN, HS3ST5, HSD11B1, HSD17B3, HSD17B4, HSPA2, ICOSLG, IFIT2, INF2, IP6K3, IQGAP1, ISG20, ITGA2, JAM3, KANK4, KCNH8, KCNJ10, KCNJ2, KDR, KIAA1755, KIF13B, KIF19, KIF1C, KIF6, KLHL32, KLHL4, KLK6, LACC1, LAMP1, LAMP2, LANCL1, LARP6, LAYN, LDB3, LDLRAD4, LDLRAP1, LGI3, LGR5, LHPP, LIPA, LIPE, LITAF, LMTK1, LPAR1, LPCAT2, LRP2, LRRC1, LRRC63, LZTS2, MAG, MAGT1, MAL, MAN2A1, MAP4K4, MAP4K5, MAP6D1, MAP7, MARCKSL1, MBOAT1, MBP, MCM7, MEGF10, MID1IP1, MINDY1, MITF, MKRN3, MOB3B, MOBP, MOCS1, MOSPD2, MRAP, MTFR1, MTMR10, MTURN, MTUS1, MVB12B, MVP, MYADML2, MYLK, MYO1D, MYO1E, MYO9B, MYOT, MYRF, NCAM1, NCBP3, NCKAP5, NDE1, NDRG1, NEK3, NINJ2, NIPAL3, NIPAL4, NKX2-2, NKX6-1, NKX6-2, NPC1, NT5DC1, NXPE3, OLIG1, OLIG2, OMG, OPALIN, OTUD7B, P2RX7, PACC1, PACS2, PADI2, PAIP2B, PAQR4, PAQR6, PAQR8, PCSK6, PDE1C, PDE4B, PDE6B, PDE8A, PHLDB1, PI16, PIEZO2, PIP4K2A, PKP4, PLAAT3, PLD1, PLEKHB1, PLEKHF1, PLEKHG3, PLEKHH1, PLIN3, PLLP, PLOD3, PLP1, PLPP2, PLXNB3, PMP22, POC1B, POLR2M, POU2AF1, PPFIBP2, PPP1R14A, PREX1, PRKCQ, PRR18, PRR5L, PRRG1, PSEN1, PTGDS, PTMA, PTP4A2, PTPRH, PXK, QDPR, QKI, RAB7B, RAB9A, RAP1A, RAPGEF3, RASGRP3, RASSF2, RBP7, RDX, REEP3, RFFL, RFTN2, RHBDL2, RHNO1, RHOG, RHOU, RNASE1, RNF125, RNF13, RNF130, RNF141, RNF213, RNH1, RTKN, S1PR5, SALL1, SCARB2, SCD, SEC14L5, SECISBP2L, SELENOP, SEMA3B, SEMA4D, SEMA6A, SEPTIN10, SEPTIN4, SEPTIN7, SERINC5, SETD9, SFR1, SFTPC, SGK2, SGK3, SH3PXD2A, SH3TC2, SHB, SHC4, SHROOM1, SHROOM4, SHTN1, SIRT2, SLAIN1, SLC12A2, SLC25A13, SLC26A9, SLC31A2, SLC35D2, SLC44A1, SLC45A3, SLC48A1, SLC5A11, SLCO1A2, SNX1, SNX22, SOX10, SOX8, SP110, SPAG9, SPATA6, SPOCK3, SPP1, SPSB1, SPTLC2, ST18, ST6GALNAC3, STAMBP, SUN2, SVIP, SYNGR2, SYNJ2, SYPL1, TALDO1, TBC1D12, TCP11L2, TESK2, TF, TFEB, THBS2, TJAP1, TJP2, TLL2, TMBIM1, TMC6, TMC7, TMCC3, TMEM123, TMEM125, TMEM139, TMEM140, TMEM144, TMEM165, TMEM171, TMEM235, TMEM273, TMEM63A, TMEM87A, TMEM98, TMTC2, TMTC4, TNFAIP6, TP53INP2, TP53TG5, TRAF1, TRIM59, TRPM6, TSPAN15, TSPAN8, TTLL7, TTYH2, TYMS, UGT8, USH1C, VAMP3, VEZF1, VRK2, VWA1, WASF2, WIPF1, WNK1, ZBED3, ZCCHC24, ZDHHC9, ZEB2, ZFYVE16, ZNF488

Column: 13059_2016_1062_MOESM7_ESM.xlsx-Osteoblasts-Gene
Genes (487): ABCB6, ABHD16A, ABO, ACAN, ACP5, ACTR1B, ACTR3B, ADAMDEC1, ADAMTS14, ADAP2, ADARB1, ADCY3, ADORA3, ADRA2C, AGR2, ALDH1L2, ALDH6A1, ALOX15, ALPL, AMBN, ANGPT2, ANKH, ANTXR1, AOC2, APCDD1L, APOBR, AQP1, AQP4, ARHGAP44, ARHGDIG, ARHGEF17, ARHGEF6, ARL11, ARL6IP5, ARVCF, ASPN, ATF5, ATP10A, ATP6V1B2, B3GAT3, BAMBI, BARX1, BGLAP, BGN, BLOC1S3, BMP1, BMP2, BMP8A, BORCS8-MEF2B, BPIFB1, BRAF, C16orf89, C1orf54, C5AR2, CA2, CA3, CADM1, CCDC71, CCN4, CCR1, CD14, CD163, CD300A, CD33, CD4, CD84, CDC50B, CDH11, CDH15, CDKL5, CELF3, CEP250, CFAP184, CFH, CGREF1, CHAD, CHN1, CHPF2, CHST1, CHST13, CHSY3, CIRSR, CKB, CLDN7, CLEC11A, CLEC4A, CLEC5A, CMIP, CNGA2, CNPY4, CNTN4, COCH, COL10A1, COL11A1, COL11A2, COL12A1, COL13A1, COL1A1, COL1A2, COL2A1, COL5A1, COL5A2, COL5A3, COL8A2, COL9A1, COL9A2, COL9A3, COLEC12, COMP, COPZ2, COXFA4L2, CPE, CPNE7, CREB3L1, CRYGD, CSF1R, CSPG4, CTSK, CUL7, CYP1A1, CYP1A2, CYP2A13, CYP2F1, CYP2W1, CYSTM1, DAAM2, DAP, DAPK2, DCN, DCSTAMP, DKK3, DLX3, DLX5, DMP1, DOCK4, DOK1, DOK5, DRC12, DRC5, DRD2, DSPP, DUSP7, DYNC1I1, DYSF, EBF2, ECE1, ECM2, EDIL3, EFNA3, ELAVL3, ELF5, ELMOD3, ELOA2, EMP3, ENO3, ENPEP, ENPP1, ENTPD3, EOGT, EPCIP, EPHA3, EPYC, ESM1, EYA1, EYA2, FAM114A1, FAP, FAT1, FBXO32, FCGBP, FGF1, FGFR1, FGFR3, FHOD1, FMO3, FMOD, FOLR2, FOXC1, FOXC2, FOXJ1, FOXP3, FRMD6, FRMD7, FRMPD4, FRS2, FUT1, FXYD6, FZD5, GAL3ST4, GALM, GALNT3, GAP43, GDF2, GFRA2, GIPC1, GMFG, GNAO1, GPC1, GPC4, GPR84, GPRC5C, GRM1, GRP, GTF2IRD1, GUSB, GYG2, GZMM, H2BC21, H3C14, HAMP, HAPLN1, HDLBP, HERC1, HEY2, HEYL, HIPK1, HMOX1, HOMER2, ID4, IGSF21, INPP4A, INPPL1, INSC, IQCC, IQSEC1, IRX5, ITGA10, KAZALD1, KCNC2, KCNJ2, KDELR2, KDELR3, KIAA0040, KIDINS220, KIF3C, KIF9, KRI1, KRT78, LAIR1, LAPTM5, LCN1, LEF1, LIPC, LMBRD2, LOX, LPAR5, LRRC1, LRRC15, LRRC8E, LRRN1, LUM, LYZL2, MAB21L2, MAFB, MAGI2, MAP1B, MATK, MATN1, MATN3, MATN4, MDFI, MED12L, MEF2A, MEF2C, MEGF10, MELTF, MEPE, MGMT, MIA, MLF1, MMP13, MMP20, MMP9, MOCOS, MORN1, MR1, MRC2, MSR1, MXD4, MXRA5, MXRA8, MYH1, MYL1, MYO1D, MYO6, NAT2, NATD1, NCAM1, NCAM2, NCK2, NCOA1, NDNF, NDP, NEO1, NEUROG1, NFATC1, NFKBIL1, NHLH1, NKAPL, NLN, NRBP2, NUDT1, NUDT14, NUPR1, OLFML2A, OLFML2B, OLFML3, OMD, OMP, OR10J5, OR2C1, OR4C3, OR4E2, OSCAR, OSTF1, OXCT2, OXR1, P4HA1, PANX3, PAPSS2, PCDH20, PCOLCE, PCP4L1, PDE4DIP, PDGFD, PHEX, PHTF2, PICK1, PIEZO1, PITX1, PLA2R1, PLK4, PLOD2, PLVAP, PLXDC2, PLXNA3, PNOC, PODNL1, PON1, PPEF1, PPFIA2, PRELP, PRMT2IP, PRPF40B, PRRX1, PRSS35, PSEN2, PSTPIP1, PTGDR, PTGES2, PTH1R, PTN, PTPN18, PTPN4, PTPRD, PTPRS, PTX3, PXDNL, PYDC1, RABGAP1L, RAP2A, RARB, RCAN2, RCN3, RFK, RGR, RGS3, RHOD, RIC8A, ROM1, RTN1, RUNX2, S100A4, S100A5, S1PR3, SATB2, SAXO6, SCARA3, SCN9A, SCRG1, SCT, SCUBE3, SDC2, SEC14L2, SEMA4B, SERPINA3, SERPINF1, SERPINH1, SFRP4, SGIP1, SHC1, SHOX, SHOX2, SIGLEC7, SIGLEC9, SIX1, SIX2, SIX5, SLC11A2, SLC15A2, SLC16A3, SLC17A9, SLC27A2, SLC29A1, SLC2A10, SLC2A13, SLC31A1, SLC39A1, SLC49A3, SLC5A1, SLC66A3, SLC8A3, SLC9A5, SLC9B2, SLIT2, SMAD6, SMOX, SMPD3, SNAI2, SNX7, SOST, SP7, SPEF1, SPI1, SPOCK1, SPP1, STEAP3, STON1, STX2, SUGCT, SULF1, SULT1C4, SUSD5, SYT11, SYT5, SYTL2, TACC3, TBCEL, TBX15, TCIRG1, TDRD3, TDRP, TFF2, TGFB1, TGFBR1, THAP3, THBS2, THBS3, THOP1, TMEM212, TMEM268, TMEM63B, TNFRSF19, TNFSF11, TNN, TNS3, TOM1, TP53I11, TP53TG5, TRIM17, TRPS1, TRPV4, TWSG1, TYRO3, TYROBP, UACA, UNC5B, UNCX, UST, VAV2, VCX2, VGLL4, VMO1, VRTN, VSIG4, WBP1, WFDC1, WFDC8, WIF1, WWP2, ZBTB14, ZDHHC8, ZNF205, ZNF398, ZNF469, ZNF555, ZNF846

Column: 13059_2016_1062_MOESM7_ESM.xlsx-Paneth_Cells-Gene
Genes (460): A1CF, AADAC, ABCC2, ABCG5, ABHD17B, ABHD6, ACAA2, ACADM, ACADVL, ACBD4, ACE, ACE2, ACO1, ACO2, ADA, ADAMDEC1, ADGRE1, ADGRE3, ADGRG7, ADGRL3, ADH1C, ADH6, AHCYL1, AKR1A1, AKR7A3, ALDH1A1, ALDOB, ALPI, AMPD1, ANO10, ANO7, ANPEP, ANXA13, AOPEP, APCDD1, APOA1, APOA4, APOB, APOBEC1, APOC3, AQP3, ARFGAP3, ARG2, ASAH2B, ASPA, ATRN, ATXN7L1, AXDND1, AXIN2, B3GNT6, BCL2L15, BDH2, BICRA, BMP5, BPHL, BRI3BP, BTD, BTNL3, C11orf24, C11orf86, C17orf78, C1orf115, C6orf58, C8G, CA13, CAB39L, CAPN12, CARD10, CARD16, CARD6, CASP1, CASP3, CAT, CBR1, CCDC170, CCDC25, CCK, CCL24, CCL25, CCR9, CCSER2, CD163L1, CD1D, CD209, CD36, CD38, CD55, CDHR2, CDHR5, CDIP1, CDKN1C, CDR2L, CFI, CGREF1, CHGA, CHN2, CIDEB, CIDEC, CLC, CLCA1, CLDN15, CLDN2, CLEC10A, CLRN3, CMIP, CNDP2, COL6A5, COL9A3, COQ4, CPA2, CPNE6, CPO, CPS1, CRACR2A, CRAT, CROT, CSNK1D, CSRNP3, CTNNA2, CTPS2, CXCL6, CYB561D2, CYBRD1, CYP2C18, CYP2C19, CYP2C9, CYP3A4, CYP3A43, CYP3A5, CYP3A7, CYP4X1, CYTIP, DACH1, DAPK2, DAZ1, DAZ2, DDC, DDO, DDRGK1, DEFA6, DFFB, DGAT1, DKK4, DLL1, DMAC2, DMBT1, DNAH10, DNASE1, DOCK11, DPEP1, DPP7, DUOXA2, DYRK4, ECEL1, EDF1, EEIG1, ELOVL7, ENG, ENPEP, ENPP2, EPHX2, EPS8L3, ESPL1, ESRRG, ESX1, ETFDH, ETS2, F10, F13B, FABP1, FAM13A, FAM169A, FAM222A, FAM3B, FBP1, FGD3, FGF20, FGF5, FKBP11, FOLH1, FOXA3, FOXF2, FREM2, FUT3, G6PC1, GALNT6, GALT, GATA4, GATA5, GATM, GBA3, GBGT1, GCNT1, GGTLC1, GIP, GIPC2, GMDS, GPD1, GPR155, GRAMD1B, GRAP, GRK5, GSKIP, GUCY2C, HADHA, HADHB, HEBP1, HEPACAM2, HES6, HID1, HIP1R, HNF4G, HPCAL1, HSD17B3, HYI, IGK, INPP5D, ITGA6, ITLN1, ITPR2, KCNE3, KCNJ13, KCNK10, KCNV1, KCTD16, KDM5D, KDM8, KHK, KIZ, KLHL1, KLHL32, KLK12, KREMEN1, KRT20, L1TD1, LANCL2, LCT, LILRB1, LILRB2, LILRB5, LIPA, LRAT, LRRC66, LYN, MAF, MALRD1, MAN1A1, MAP4K1, ME2, MEP1B, MFNG, MGAM, MIA2, MICAL1, MLN, MME, MMP1, MOCOS, MOGS, MS4A8, MSL1, MSRA, MST1, MTARC2, MTTP, MUC3A, MUC3B, MUC6, MYCN, MYH7B, MYO15B, MYO1A, MYO7B, MYRFL, MZB1, NAALADL1, NADSYN1, NAT2, NBPF4, NCF4, NELL2, NFE2, NKD1, NLRP6, NOA1, NOS2, NOTUM, NOX3, NPC1L1, NPNT, NPY, NR0B2, NR1H4, NRXN3, NSUN7, NTS, NUDT18, OAT, OLFM4, OPLAH, OTC, OTOF, P4HB, PAOX, PCK2, PCSK1, PCYT2, PDK4, PEBP1, PEPD, PFKFB4, PGC, PGGHG, PGPEP1, PHPT1, PIM2, PITX2, PLCB3, PLIN2, PLVAP, PMP22, PNLIPRP2, POR, POU2AF1, PRAP1, PRDM16, PRODH, PROX1, PRSS2, PTGDR2, RAB30, RALGPS1, RASSF4, RBM6, RBP2, REG1A, REG1B, REG3A, REG3G, REG4, RETNLB, RFX5, RGMB, RHOBTB2, RNF186, RPGR, RPL22L1, RPL7A, RPS4Y1, S100G, SBSPON, SCAMP5, SCD5, SCTR, SDF4, SDR42E1, SEC16B, SERPINA1, SERPINB1, SFI1, SFRP5, SFXN3, SI, SIRPA, SLC10A2, SLC13A2, SLC15A1, SLC16A10, SLC19A1, SLC25A15, SLC25A20, SLC25A37, SLC25A51, SLC28A2, SLC2A2, SLC2A5, SLC35E2B, SLC39A4, SLC3A1, SLC4A7, SLC51A, SLC52A1, SLC5A1, SLC5A12, SLC5A9, SLC6A4, SLC7A8, SLC7A9, SLITRK6, SMIM24, SMPD3, SOAT2, SORD, SOX6, SP5, SPINK1, SPINK4, SST, SSX2IP, STAB1, SULT1B1, SULT1E1, SULT2A1, SULT4A1, SURF6, SYK, SYNPR, TAC1, TBX2, TBX3, TCF21, TCIRG1, TCN1, TEX101, TKFC, TLR4, TM4SF20, TM4SF5, TMEM92, TMPRSS15, TMUB1, TNFRSF17, TNFRSF1B, TNFRSF6B, TNIK, TOX, TP53I3, TPSG1, TREH, TRHDE, TRIM15, TRIM3, TRPA1, TTYH3, UBE2J1, UCP2, UGT1A3, UGT1A6, UGT1A9, UGT2B15, UGT2B17, UGT2B28, USH1C, VIL1, VNN1, VPS13A, WARS2, WASHC3, WDR25, WNK2, XPNPEP2, YIF1A, ZAP70, ZDHHC2, ZER1, ZNF189, ZNF221, ZNF224, ZNF605, ZNRF3

Column: 13059_2016_1062_MOESM7_ESM.xlsx-Platelets-Gene
Genes (480): ABHD17A, ACRBP, ACSL6, ADAMTS10, ADAP1, ADCY7, ADGRE1, ADGRE2, ADGRE3, ADGRG3, ADIPOR1, AGO4, AGTPBP1, AHSP, AKAP19, ALAS2, ALOX12, ANGPT4, ANKRD55, AOAH, APAF1, APBA2, APOBEC3A, APOBR, AQP10, AQP9, ARHGAP45, ARHGAP6, ARMC8, ARPC1B, ARPC5, ASGR2, ATG16L2, ATOSB, BACH2, BANK1, BAZ1A, BCL11B, BEND2, BICRAL, BID, BIN2, BPI, BST1, BTK, BTN3A1, C11orf21, C1orf52, C2orf68, C5AR1, CABP5, CARD8, CASP5, CAVIN2, CBLL1, CCDC88C, CCL5, CCND3, CCR1, CCS, CD101, CD160, CD1D, CD226, CD244, CD247, CD300A, CD300C, CD300LF, CD33, CD36, CD37, CD3E, CD7, CD8B, CDA, CDC14A, CDC42SE1, CDKN2D, CEACAM3, CEACAM4, CEACAM8, CFP, CHD1, CHRNB2, CLC, CLEC12A, CLEC1B, CLEC2D, CLEC4A, CLEC4D, CLEC7A, CMTM2, CMTM5, CNPY3, CNTRL, COL22A1, CPPED1, CPVL, CR1, CREB5, CSF2RB, CSF3R, CSK, CST7, CSTA, CTDSP1, CTSS, CTSW, CX3CR1, CXCL5, CXCR1, CXCR2, CYLD, CYRIA, CYTH4, DAPP1, DDX28, DEFA1, DEFA4, DGKD, DMTN, DNM3, DOK2, DOK3, DPEP2, DUS2, DYSF, EFHC2, EFHD2, ELF4, EMC3, EMP3, ENKUR, EPB42, ERICH1, F13A1, FAM117A, FAXDC2, FBXO7, FCAR, FCER1A, FCER1G, FCGR2A, FCGR2C, FCGR3B, FCN1, FCRL1, FFAR2, FGFBP2, FGR, FLI1, FLT3LG, FOLR3, FOXN3, FPR1, FPR2, FRAT1, FRAT2, FYB1, GALR3, GAPT, GATA1, GCA, GCH1, GFI1B, GIMAP5, GIMAP6, GLIPR1, GLT1D1, GMPR, GNAZ, GNG11, GNLY, GP1BA, GP1BB, GP5, GP6, GP9, GPBAR1, GPR171, GPR18, GPX1, GRAP2, GRK6, GUCA2A, GYPB, GZMB, GZMH, GZMM, H2AC11, H2AC6, H2BC11, H2BC17, H3C10, HBA1, HBB, HBD, HBG1, HBG2, HBM, HBQ1, HCK, HEMGN, HK3, HPSE, HSPBAP1, HTR7, ICAM3, IGSF6, IKZF1, IL11RA, IL18RAP, INKA2, IPCEF1, IRAK3, ITGA2B, ITGAX, ITGB2, ITGB3, ITK, ITSN2, JAK2, JARID2, KCNE3, KIAA0513, KIF21B, KIF2A, KIR2DL2, KIR2DL3, KIR2DS1, KIR2DS5, KIR3DL1, KIR3DL3, KLF1, KLF2, KLF3, KLRB1, KLRC3, KLRC4, KLRD1, KLRF1, KLRG1, LAT, LCK, LCP2, LDLRAP1, LGALS12, LGALS2, LGALSL, LILRA1, LILRA2, LILRA3, LILRA5, LILRA6, LILRB1, LILRB2, LILRB3, LIMD2, LINS1, LRRC25, LST1, LTA4H, LTB, LTB4R, LY6G5C, LY6G6F, LYL1, LYN, LYZ, MAN2A2, MAP2K3, MAP3K7CL, MARCHF1, MARCHF2, MARCHF8, MAX, MEGF9, MFAP3L, MFNG, MGAM, MKRN1, MLC1, MLH3, MMD, MMRN1, MNDA, MPIG6B, MPL, MPP1, MS4A3, MSN, MTMR3, MTSS1, MXD1, MYL4, NAA16, NAAA, NADK, NAGA, NBEAL2, NCF2, NCK2, NCR1, NCR3, NEU3, NFAM1, NFE2, NKG7, NLRC4, NLRP1, NLRP12, NME8, NOD2, NOSIP, NRGN, NT5M, NUP214, OLIG1, OR2W3, OSCAR, P2RY13, PADI4, PAPOLG, PARP8, PARVB, PCYT1B, PECAM1, PELI2, PF4V1, PFN1, PGD, PGLYRP1, PHKB, PHRF1, PIK3IP1, PIK3R5, PILRA, PIM1, PIP4K2A, PLAGL2, PLCL2, PLEK, PLXNC1, PPBP, PRAM1, PRF1, PRG3, PRKAR2B, PRKCQ, PRMT2IP, PROK2, PRUNE1, PSTPIP1, PSTPIP2, PTAFR, PTCRA, PTGDR, PTGDR2, PTGER2, PTGS1, PTPN18, PTPN4, PTPRC, PYHIN1, R3HDM4, RAB27B, RAB33B, RAB37, RAB8A, RAP1GAP2, RASGRP2, RASGRP4, RGS14, RGS18, RGS19, RHOG, RIN3, RIPOR2, RNASE2, RP2, RPS6KA1, RUFY1, RUNX3, RXRA, S100A12, S100A8, S100A9, S100Z, S1PR5, SAMD3, SAXO6, SCO2, SEC14L5, SELL, SELP, SELPLG, SEMA4D, SH2D1B, SH3BP2, SHISAL2A, SIGLEC5, SIGLEC7, SIGLEC9, SIRPB1, SIRPB2, SLC11A1, SLC18A3, SLC25A37, SLC46A2, SLTM, SMCHD1, SMIM5, SMOX, SNCA, SNN, SP110, SPI1, SPX, SSTR4, STAT4, STAT5B, STK10, STK17B, STK38, STK4, STX11, TACC3, TAL1, TALDO1, TBX21, TBXA2R, TBXAS1, TCF7, TCL1A, TCP11L2, TESC, TESPA1, THEMIS2, TIPE2, TLR1, TLR2, TLR4, TLR8, TMCC2, TMEM140, TMEM154, TMEM40, TNFRSF10C, TNFRSF1B, TPST2, TRAF3IP3, TRAT1, TREML1, TRIM10, TRIM21, TRIM58, TSPAN32, TUBB1, TUT7, TXK, TYMP, UBASH3A, USP15, USP3, VCAN, VCL, VCPIP1, VENTX, VNN2, VSIR, VSTM1, WIPF1, XK, XPO6, ZBP1, ZBTB25, ZDHHC18, ZDHHC7, ZEB2
